Gene lists read by software from the paper's tables and supplementary files (Rummagene). Names were converted to human gene symbols, whatever the organism studied; row order is not kept.

Genes (17): APOL6 B4GALT5 CXCL11 DDIT4 DUSP5 FOS ID2 IGF1 JUNB KCTD10 MALT1 MKNK2 PLSCR1 PMAIP1 RAET1L ZFP36L2 ZNFX1
Column: mcr-22-0271_table_s5_suppst5.xlsx-final-genes; mcr-22-0271_table_s5_suppst5.xlsx-final-name
Caption: circDDIT4 as miRNA sponge target genes  Click here for additional data file

Genes (1579): ABCB1 ABCC12 ABCE1 ABCG2 ABI2 ABLIM1 ACAN ACBD7 ACER2 ACLY ACOT12 ACTA1 ACTC1 ACVR1B ACVR1C ACYP1 ADAM17 ADAM9 ADAMTS9 ADCY9 ADO ADPRHL1 AFF4 AFTPH AGO1 AGO2 AGPAT5 AHR AIFM1 AIRIM AKAP12 AKIRIN1 AKT1 ALDH1A1 ALDH5A1 ALDH9A1 ALG9 ALMS1 AMMECR1 ANKRA2 ANKRD1 ANKRD13C ANKRD40 AP1M1 AP3M2 AP5M1 APLN APLP2 APOE APOL6 ARCN1 AREL1 ARF1 ARF3 ARF6 ARFGAP1 ARHGAP12 ARHGAP35 ARHGAP44 ARHGEF12 ARHGEF26 ARHGEF6 ARID1A ARID3A ARID3B ARID5B ARL10 ARL15 ARL6IP6 ARPC5 ARPP19 ARRB2 ARRDC3 ARSJ ASB1 ASB13 ASB3 ATF7IP ATF7IP2 ATG10 ATG2B ATG5 ATM ATP2A2 ATP2B1 ATP6V0E1 ATP6V1C1 ATP7A ATP8A1 ATP8B1 ATXN7 AVL9 AZIN1 B3GNT5 B4GALT1 B4GALT5 BAG2 BAG4 BAHD1 BAMBI BAX BAZ2A BCCIP BCL2 BCL2L11 BCL9 BDNF BECN1 BIRC5 BLMH BLOC1S2 BLOC1S4 BLOC1S6 BLTP2 BLTP3A BMI1 BMP3 BMP6 BMP7 BMPR1B BMPR2 BORA BPGM BPTF BRCA1 BRINP2 BRMS1L BRWD3 BSG BTBD1 BTBD3 BTBD7 BTF3 BTF3L4 BTG1 BTN3A3 BUB1B C15orf40 C17orf100 C1QBP C1QTNF9 C1orf87 C20orf173 C2orf69 C4orf46 C5orf24 C5orf34 C8A C8orf76 CADPS2 CALHM5 CAMK2D CAMK2N1 CAMKV CAND1 CAPRIN2 CAPZA1 CARD10 CARM1 CASP3 CASP8 CAT CAV2 CBFB CBX2 CBX3 CBX4 CBX7 CBY1 CCDC117 CCDC141 CCDC59 CCDC6 CCDC71L CCDC80 CCDC88C CCL2 CCL22 CCN1 CCN2 CCNA2 CCND2 CCNF CCNG1 CCNK CCNL1 CCNQ CCNT2 CD151 CD164 CD2AP CD4 CD44 CD46 CD9 CDC37L1 CDC42 CDC50A CDC5L CDC7 CDC73 CDCA2 CDH1 CDH13 CDK1 CDK17 CDK6 CDK7 CDKN1A CDKN1B CDX2 CEBPA CELF1 CELSR3 CEMIP2 CENPO CEP152 CEP19 CEP350 CEP55 CERK CFDP1 CFI CFL2 CHCHD7 CHD1 CHD9 CHL1 CHMP2B CHRFAM7A CHST15 CIAO2A CIP2A CKAP4 CLCC1 CLPTM1L CNBP CNEP1R1 CNOT9 COIL COL16A1 COL27A1 COL4A1 COL4A5 COPS2 COPS7B COX10 COX15 CPEB4 CPOX CREB1 CREBZF CREG1 CREM CRIPT CRLF3 CRLS1 CSDE1 CSF1 CSF1R CSNK1A1 CSNK1E CSNK1G1 CSNK2A1 CSRP2 CST5 CTC1 CTDSPL CTNNB1 CTSC CTTN CUL2 CUL5 CXCL11 CXCL5 CXCR2 CYCS CYLD DAD1 DAZAP2 DBF4 DCAF16 DCAF4 DCBLD2 DCST1 DCTN4 DCUN1D1 DDAH1 DDB1 DDHD1 DDIT4 DDOST DDX27 DDX39B DDX3X DDX52 DDX6 DGKB DHRS4 DHX40 DHX8 DIDO1 DIS3 DLC1 DLL4 DNAJA4 DNAJB11 DNAJB14 DNAJC21 DNAJC7 DNHD1 DNMT1 DPY19L3 DPYSL2 DRAM1 DRC9 DTD2 DUSP5 DUSP6 DYNC1LI2 DYNLT3 E2F1 E2F2 E2F3 E2F5 ECT2 EDC3 EED EEF1A1 EEF2K EFCAB14 EFHD2 EFR3B EGR1 EIF2A EIF2S1 EIF2S3 EIF3C EIF4E2 EIF5A EIF5A2 EIF5AL1 ELK4 ELN ELOVL4 ELOVL5 ELP5 EMB EML4 EMSY EN2 ENAH ENO1 ENPP4 ENTPD1 EP300 EPB41 EPG5 EPHA5 EPS15 EPS8 ERBB2 ERBB3 EREG ERGIC2 ERI1 ERLIN1 ERLIN2 ESR1 ESYT1 ETNK1 ETS1 ETS2 EYA4 FAM13A FAM222B FAM241B FAM3C FAM47B FAM81B FAM8A1 FAM91A1 FANCF FANCL FASN FAT1 FBL FBXO11 FBXO28 FBXO33 FBXO34 FBXO45 FCHO2 FEM1B FEM1C FGF2 FGFR1 FHIP1B FICD FKBP10 FKBP14 FKBP1A FKBP1C FKBP5 FKBP7 FLT1 FMC1-LUC7L2 FNDC3B FOS FOXA1 FOXA2 FOXC1 FOXG1 FOXK1 FOXK2 FOXL1 FOXN2 FOXO1 FOXO3 FOXP1 FRA10AC1 FRAT2 FRS2 FSD1L FSIP1 FUBP1 FUCA1 FUS FUT4 FXN FXR1 FXYD6 FYCO1 FYTTD1 G3BP2 GAB1 GADD45G GALNT1 GALNT8 GANAB GAPVD1 GATA6 GATAD2B GCLC GCNT1 GCSAM GDI2 GDNF GEMIN6 GFPT2 GGA3 GIGYF1 GINS2 GJB7 GK5 GLCE GLIS2 GNA13 GNAI2 GNAI3 GNAS GNS GOLGA1 GOLGA8A GOLGA8B GOLGA8J GOLIM4 GOLM2 GOT1 GPD1L GPR137B GPR75-ASB3 GPR78 GPR83 GPRIN3 GRB2 GRIA2 GRK2 GSKIP GSTM2 GTF2E2 GTF3C3 GTPBP3 GULP1 GXYLT1 GZF1 H1-0 H1-4 H3-3B H3C4 H4C15 H6PD HABP4 HACD3 HCCS HDAC4 HDAC6 HECTD3 HECW2 HEPHL1 HERC3 HERC4 HEXIM1 HEY2 HFM1 HGF HHIPL1 HIC2 HIF1A HIGD2A HIPK2 HK2 HLA-B HMBOX1 HMG20A HMGA1 HMGA2 HMGB1 HMGB2 HMGN1 HMGN2 HMGXB4 HNRNPA2B1 HNRNPA3 HNRNPAB HNRNPC HNRNPDL HNRNPH1 HNRNPK HNRNPU HOOK3 HOXC8 HOXD12 HPRT1 HRAS HSD17B12 HSD17B3 HSP90AA1 HSP90AB1 HSP90B1 HSPA13 HSPA1B HSPA4 HSPA5 HSPH1 HTR2C HUS1 HUWE1 IBA57 ID2 ID4 IDH1 IDO1 IDS IER2 IER5 IFNAR2 IFNE IFNG IFNGR1 IFT140 IFT38 IFT54 IGF1 IGF1R IKZF2 IKZF4 IL11 IL15 IL1A IL2 IL21R IL6R IL7 ILF2 ILRUN INCENP INHBA INO80B INO80D INPP4B INPP5F INSIG1 IP6K3 IPO5 IPO9 IQCB1 IRAK1BP1 IREB2 IRF5 ISCA1 ITGA3 ITGA4 ITGB3 JADE2 JADE3 JAK1 JCAD JDP2 JOSD1 JUNB JUP KANK4 KAT2B KBTBD3 KBTBD6 KCTD10 KCTD12 KCTD2 KCTD3 KCTD5 KDM3A KDM5A KDM5B KDR KIAA1191 KIAA1549L KIF11 KIF2C KIF3B KIF5B KIT KLC2 KLF10 KLF5 KLF6 KLHDC10 KLHL15 KLHL24 KLHL42 KLHL7 KLRC4 KMT2A KMT2B KMT2D KMT2E KPNA1 KPNA2 KPNA4 KPNA6 KPNB1 KRABD4 KRAS KREMEN1 KRI1 KRT7 LACTB2 LAMA3 LAMC1 LAPTM4B LARP1 LATS2 LBP LBR LCLAT1 LCOR LCP1 LDLR LEMD3 LFNG LGALS1 LGALS9 LGALSL LHFPL2 LIFR LIMA1 LIN28B LIN54 LIN7C LIN9 LLPH LMAN1 LMBR1L LMCD1 LONP2 LONRF1 LPCAT1 LPGAT1 LRP6 LRRC1 LRRC17 LRRC20 LRRC3C LRRC4 LRRC8B LRRC8D LRRN3 LUC7L2 LYPLA1 LYPLAL1 LYRM2 LYSMD3 MACROH2A1 MADD MAGEA3 MAGEA6 MAK MALT1 MAN1A2 MAOA MAP2K1 MAP3K10 MAP3K3 MAP3K4 MAP4K4 MAPK1 MAPK14 MAPK1IP1L MAPK8 MAPK9 MARCHF4 MARCHF6 MARCKS MARCKSL1 MARK4 MAST3 MAT1A MATR3 MAX MAZ MCCC2 MCL1 MCOLN2 MEAK7 MECOM MECP2 MED1 MED13 MED14 MED23 MED28 MED29 MED6 MEIS1 MEPCE MESD MET METAP1 MFAP3 MGAT2 MGAT5 MGLL MGMT MGRN1 MIA3 MIB1 MIDEAS MIEF1 MIER3 MIGA2 MIMS2 MIS18BP1 MKNK2 MKRN3 MLEC MLF2 MLLT10 MLXIP MMP14 MOB1A MOB1B MOB3B MOCS2 MOGAT1 MORC3 MOSMO MOSPD1 MPRIP MRO MRPL34 MRPL35 MRPL38 MRPS14 MRPS16 MRPS23 MRRF MSANTD3-TMEFF1 MSANTD4 MST1 MT-ATP6 MT-ND2 MT-ND6 MTA1 MTA3 MTAP MTCH2 MTCL1 MTCL2 MTDH MTF2 MTHFR MTMR12 MTMR3 MTMR9 MTOR MTPAP MTR MTRF1L MTTP MTUS1 MTX3 MXI1 MYADM MYBL2 MYC MYCBP MYLIP MYO10 MYO1C MYO6 MZT1 N4BP2 NAA50 NACC1 NACC2 NAP1L1 NAPG NCAM2 NCAPG NCK2 NCOA1 NCOA3 NCOA7 NCOR2 NDC1 NDE1 NDEL1 NDRG2 NDUFA12 NDUFB6 NEDD4 NEDD9 NEK3 NET1 NFAT5 NFE2L1 NFE2L2 NFIA NFYB NGDN NHLRC3 NID2 NIN NKAPD1 NKX3-2 NLE1 NLK NMRK2 NMT2 NOL10 NOL4 NOTCH1 NOTCH2 NOTCH4 NPM3 NR2F1 NR3C1 NR6A1 NRAS NRBP1 NRDC NRP1 NSD2 NSMCE3 NTRK2 NUDT11 NUDT12 NUP214 NUP58 NUP62 OCA2 OCIAD2 OCRL OGA OPHN1 OR11A1 OSBPL3 OSBPL8 OTP OTUD1 OTUD4 OTUD7A OTX2 P2RY1 PABPC1 PAK1 PAK4 PALS1 PAM PAQR5 PARD6B PARVG PAWR PBRM1 PBX2 PBX3 PCDH1 PCDH10 PCDHA1 PCDHA10 PCDHA11 PCDHA12 PCDHA13 PCDHA2 PCDHA3 PCDHA4 PCDHA5 PCDHA6 PCDHA7 PCDHA8 PCDHAC1 PCDHAC2 PCDHB6 PCDHB8 PCGF5 PCLAF PCMT1 PCMTD2 PCNX1 PDAP1 PDCD10 PDCD4 PDGFRA PDHA1 PDHX PDIA6 PDIK1L PDK3 PEBP1 PEDS1 PEDS1-UBE2V1 PEG10 PER2 PEX5 PFDN2 PFKFB2 PFN1 PGAM1 PGAP1 PGD PGGT1B PGM3 PGPEP1 PGR PHACTR2 PHACTR4 PHAF1 PHC3 PHF13 PHF8 PHLDA1 PHLPP1 PHLPP2 PHOX2A PHOX2B PHPT1 PHTF2 PICALM PIGP PIK3C2A PIK3C2B PIK3R2 PITPNB PKM PLA2G4C PLAG1 PLAGL2 PLCB1 PLCL2 PLEKHO2 PLK1 PLPBP PLPP3 PLSCR1 PLXDC2 PLXNA1 PMAIP1 PNISR PNKD PNMA1 PNRC1 PNRC2 POLE3 POLQ POLR3E POM121 POU2F1 PPARA PPARGC1B PPM1D PPM1H PPM1K PPP1R12A PPP1R15B PPP1R2 PPP1R9A PPP2R1B PPP2R5E PPP3CA PPP3CB PPTC7 PRAMEF11 PRAMEF15 PRAMEF26 PRAMEF4 PRAMEF9 PRAP1 PRCP PRDM1 PRDX2 PRDX3 PRELID2 PREPL PRKAB2 PRKACA PRKAR1A PRKCD PRKN PRLR PRNP PROX1 PRR4 PRRC2B PRRC2C PRRT2 PSMD7 PSME3IP1 PTAR1 PTBP3 PTEN PTGR3 PTGS2 PTMS PTP4A1 PTP4A3 PTPDC1 PTPN11 PTPN22 PTPRZ1 PUM1 PURB PWP2 QKI QRFPR QSER1 QTRT2 RAB10 RAB18 RAB2B RAB31 RAB44 RAB5B RAC1 RAD23B RAET1L RALA RAN RAP1B RAP1GAP2 RAP2B RAPGEFL1 RARB RASA1 RASAL2 RASGRP3 RASSF1 RASSF6 RBL1 RBM14 RBM25 RBM3 RBM39 RBM43 RBMX RBSN RCC2 RCOR1 REEP5 RESF1 RETREG3 REV3L REXO2 RFK RFX6 RGMB RGS16 RGS17 RGS2 RGS5 RHOG RIF1 RLF RLIG1 RLIM RMND5A RNF122 RNF135 RNF138 RNF141 RNF187 RNF2 RNF220 RNF34 RNF41 RNF6 RNMT RNPS1 ROCK2 ROPN1L RP2 RPA2 RPL13A RPL14 RPL18A RPL24 RPL27A RPL32 RPL35A RPL39 RPL7L1 RPRD1A RPS12 RPS14 RPS2 RPS27A RPS3 RPS4X RPS6KA3 RPS6KA5 RPS7 RPS8 RPS9 RPSA RRM2 RSBN1L RSF1 RTF2 RTN4 RUBCNL RUNX1 RUNX2 RUNX3 S100A1 S100PBP SACS SAE1 SAMD8 SAMHD1 SAMTOR SASH1 SATB1 SAV1 SBF1 SC5D SCAMP2 SCAP SCD SCD5 SCIMP SCML2 SCN11A SCN8A SCO1 SDC2 SDE2 SDF2L1 SEC24A SEC24C SEC61A2 SEM1 SEMA6A SENP3 SEPTIN8 SERBP1 SERPINC1 SERPINE1 SETD3 SETD5 SF1 SFT2D2 SFXN1 SGMS1 SGPL1 SH3BGRL SH3GL1 SH3PXD2A SHOC2 SHROOM3 SIAH2 SIGLEC14 SIK2 SIKE1 SIPA1L1 SIRT1 SIX2 SIX3 SIX4 SIX6 SKA2 SKIDA1 SLAIN2 SLC10A3 SLC10A7 SLC16A9 SLC19A2 SLC25A12 SLC25A25 SLC25A37 SLC25A38 SLC25A46 SLC2A1 SLC30A6 SLC35B4 SLC35C1 SLC35G2 SLC35G3 SLC37A3 SLC38A2 SLC38A7 SLC39A1 SLC4A7 SLC7A1 SLC7A11 SLC7A5 SLC9D1 SLCO2A1 SLFN5 SMAD1 SMAD2 SMARCA2 SMARCE1 SMCHD1 SMCR8 SMG1 SMIM13 SMOC1 SMR3B SMYD4 SNAI1 SNAI2 SNAPC4 SNCA SNRNP40 SNTB2 SNX2 SNX24 SOBP SOCS1 SOCS3 SOCS7 SOD2 SORT1 SOX12 SOX4 SOX5 SOX9 SP1 SP4 SPG11 SPIRE1 SPNS1 SPP1 SPRY2 SPTLC3 SREBF1 SREK1IP1 SRGAP1 SRGN SRPK1 SRPK2 SRPRA SRRM2 SRSF7 SS18 SSX2IP ST3GAL5 ST8SIA4 STAG1 STAG2 STAR STARD5 STARD7 STAT3 STAU1 STC2 STK11 STRIP1 STRN STX12 STX16 STX2 STX4 SUN2 SUV39H2 SUZ12 SYNGR2 TAAR6 TAB2 TAB3 TACC1 TAF15 TAF1D TAF2 TAF4B TAF5L TANK TAOK1 TBC1D10B TBC1D12 TBC1D13 TBC1D7 TBC1D9 TBL1XR1 TBPL1 TBX3 TBX4 TCEAL1 TCF21 TCF4 TCF7 TCL1A TEAD4 TEF TENT4B TERT TET2 TFAM TFDP1 TFRC TGFA TGFBR1 TGFBR2 TGFBR3 TGFBRAP1 TGIF1 TGIF2 THOC3 TIAL1 TIAM1 TIMM10 TIMP1 TIMP3 TKT TM9SF3 TMCC1 TMED2 TMED4 TMED5 TMED7 TMEFF1 TMEM120B TMEM132B TMEM14A TMEM161B TMEM170B TMEM178B TMEM18 TMEM192 TMEM201 TMEM45A TMEM64 TMEM68 TMEM94 TMF1 TMPRSS11A TNFRSF10B TNFRSF10D TNFRSF11B TNFSF11 TNIP1 TNPO1 TNPO2 TNRC6A TNRC6B TOMM5 TOP2A TOPBP1 TOR1AIP1 TOR1AIP2 TP53 TP53INP1 TPD52L2 TPRG1L TRA2A TRA2B TRAPPC14 TRIM2 TRIM23 TRIM37 TRIM67 TRIP10 TRRAP TRUB1 TSC22D4 TSG101 TSHR TSPAN3 TSPYL1 TTC19 TTC33 TTPAL TTYH3 TUB TUBB TUBB2A TUSC1 TUSC3 TWF1 TWIST1 TXNDC5 TXNIP UBA2 UBB UBE2D2 UBE2D3 UBE2I UBE2NL UBE2V1 UBE2Z UBE3C UBL3 UBN1 UBR5 UBR7 UBXN1 UBXN4 UCHL1 UCK2 UGT3A1 UHMK1 ULBP2 ULK1 UNC5B UNC5C UNKL UQCRC1 USP10 USP24 USP28 USP37 USP6NL UTP15 UTP4 UXT VAPA VAPB VASH1 VASN VCAM1 VCF1 VEGFA VGLL4 VIM VPS33A VPS41 VSNL1 VTA1 WASHC5 WASL WDFY2 WDFY3 WDR17 WDR5 WDR72 WDR82 WIF1 WNK2 WNT1 WNT16 WNT2 WNT3A WTIP WWC1 XIAP XPNPEP3 XPO1 XPO6 XRCC2 XRCC6 YAP1 YKT6 YOD1 YTHDC2 YWHAZ ZBTB18 ZBTB20 ZBTB33 ZBTB37 ZBTB39 ZBTB4 ZBTB43 ZBTB47 ZBTB8B ZC3HAV1L ZCCHC14 ZCRB1 ZDHHC15 ZDHHC20 ZDHHC24 ZEB2 ZFAND5 ZFAND6 ZFHX3 ZFP36L1 ZFP36L2 ZFP69B ZHX1 ZMAT5 ZMPSTE24 ZMYND8 ZNF106 ZNF107 ZNF12 ZNF121 ZNF136 ZNF146 ZNF148 ZNF200 ZNF217 ZNF23 ZNF25 ZNF253 ZNF264 ZNF266 ZNF268 ZNF324B ZNF35 ZNF350 ZNF354B ZNF354C ZNF384 ZNF415 ZNF426 ZNF431 ZNF439 ZNF440 ZNF445 ZNF449 ZNF460 ZNF487 ZNF503 ZNF506 ZNF507 ZNF526 ZNF543 ZNF556 ZNF558 ZNF562 ZNF573 ZNF585B ZNF594 ZNF597 ZNF616 ZNF646 ZNF652 ZNF662 ZNF664 ZNF667 ZNF668 ZNF669 ZNF687 ZNF699 ZNF703 ZNF724 ZNF740 ZNF747 ZNF763 ZNF780B ZNF791 ZNF829 ZNF83 ZNF844 ZNF846 ZNFX1 ZNRF1 ZSCAN29 ZXDB ZXDC ZZZ3
Column: mcr-22-0271_table_s5_suppst5.xlsx-Total_miRNA_target_gene-MUC17
Caption: circDDIT4 as miRNA sponge target genes  Click here for additional data file

Genes (174): ABCA5 ACE2 ACHE ADAP1 AFAP1 ANKRD37 ANO7 APOL1 APOL2 APOL3 APOL6 ARG1 ASPHD2 B2M B4GALT5 BBC3 BCL3 BHLHE40 BICDL1 BIRC3 BST2 C17orf107 C3 CAPG CAPN8 CBLN2 CCL5 CCN3 CD274 CDKN2B CEBPB CFAP69 CLK1 CMPK2 CNTNAP2 COX19 CP CSAG3 CXCL10 CXCL11 CYP3A5 DAPK2 DDIT4 DDX60 DDX60L DHX58 DIO3 DTX3L DUSP5 ELF3 EMP1 FAM43A FBN1 FOS FRMD4B FXYD3 GALNT12 GALNT7 GBP1 GBP2 GBP3 GDF15 GDPD3 GPER1 GPR146 GRAMD2B GSN HERC5 HILPDA HPGD ID1 ID2 IFI27 IFI44 IFI44L IFI6 IFIH1 IFIT1 IFIT2 IFIT3 IFIT5 IFITM1 IGF1 IL17REL IL32 IRF1 IRF7 ISG15 ISG20 JUNB KCTD10 KLF4 KRT10 KRT6C LCN2 LGALS4 LMO7 LY6G6C MAFF MALT1 MKNK2 MMP16 MXD1 MYBPC1 NEU1 NEURL1 NFKBIZ NMI NUPR1 OAS1 OAS2 OAS3 OASL PARP14 PATL2 PER1 PGC PI3 PIGR PLA2G2A PLAAT4 PLCG2 PLEKHA4 PLSCR1 PLXNA2 PMAIP1 POFUT4 PPP1R3B PRR15 PSMB9 RAB27B RAET1L RDH10 RIGI RSAD2 RUFY4 S100A14 S100P SAMD9 SAR1A SAT1 SCNN1G SDCBP2 SECTM1 SLC25A29 SLC2A13 SLC44A4 SLC6A12 SLPI SP100 SP140L SP6 SSC5D STARD10 SYTL2 TDRD7 TFF1 TMEM238 TNFAIP3 TNFSF10 TRANK1 TRIM22 TSPAN1 TSPAN15 U2AF1 UBA7 UBE3B USP54 XAF1 ZBTB10 ZC3HAV1 ZFAND2A ZFP36L2 ZNFX1
Column: mcr-22-0271_table_s5_suppst5.xlsx-circDDIT4-OE_target-genes
Caption: circDDIT4 as miRNA sponge target genes  Click here for additional data file

Genes (174): ABCA5 ACE2 ACHE ADAP1 AFAP1 ANKRD37 ANO7 APOL1 APOL2 APOL3 APOL6 ARG1 ASPHD2 B2M B4GALT5 BBC3 BCL3 BHLHE40 BICDL1 BIRC3 BST2 C17orf107 C3 CAPG CAPN8 CBLN2 CCL5 CD274 CDKN2B CEBPB CFAP69 CHN2 CLK1 CMPK2 CNTNAP2 COX19 CP CSAG3 CXCL10 CXCL11 CYP3A5 DAPK2 DDIT4 DDX60 DDX60L DHX58 DIO3 DTX3L DUSP5 ELF3 EMP1 FAM43A FBN1 FOS FRMD4B FXYD3 GALNT12 GALNT7 GBP1 GBP2 GBP3 GDF15 GDPD3 GPER1 GPR146 GRAMD2B GSN HERC5 HILPDA HPGD ID1 ID2 IFI27 IFI44 IFI44L IFI6 IFIH1 IFIT1 IFIT2 IFIT3 IFIT5 IFITM1 IGF1 IL17REL IL32 IRF1 IRF7 ISG15 ISG20 JUNB KCTD10 KLF4 KRT10 KRT6C LCN2 LGALS4 LMO7 LY6G6C MAFF MALT1 MKNK2 MMP16 MXD1 MYBPC1 NEU1 NEURL1 NFKBIZ NMI NUPR1 OAS1 OAS2 OAS3 OASL PARP14 PATL2 PER1 PGC PI3 PIGR PLA2G2A PLAAT4 PLCG2 PLEKHA4 PLSCR1 PLXNA2 PMAIP1 POFUT4 PPP1R3B PRR15 PSMB9 RAB27B RAET1L RDH10 RIGI RSAD2 RUFY4 S100A14 S100P SAMD9 SAR1A SAT1 SCNN1G SDCBP2 SECTM1 SLC25A29 SLC2A13 SLC44A4 SLC6A12 SLPI SP100 SP140L SP6 SSC5D STARD10 SYTL2 TDRD7 TFF1 TMEM238 TNFAIP3 TNFSF10 TRANK1 TRIM22 TSPAN1 TSPAN15 U2AF1 UBA7 UBE3B USP54 XAF1 ZBTB10 ZC3HAV1 ZFAND2A ZFP36L2 ZNFX1
Column: mcr-22-0271_table_s5_suppst5.xlsx-circDDIT4-OE_target-name; mcr-22-0271_table_s6_suppst6.xlsx-circDDIT4-OE-name
Caption: circDDIT4 as miRNA sponge target genes  Click here for additional data file

Genes (519): ABCE1 ABI2 ACTC1 ADAM9 ADO ADPRHL1 AFF4 AGO1 AGPAT5 AIFM1 AKIRIN1 ALDH5A1 ALG9 ANKRA2 APLN APLP2 ARCN1 ARF1 ARF3 ARFGAP1 ARHGAP44 ARHGEF12 ARHGEF6 ARID3A ARPP19 ASB3 ATM ATP2A2 ATP6V1C1 AVL9 AZIN1 B3GNT5 B4GALT1 B4GALT5 BAG4 BAHD1 BCCIP BCL9 BECN1 BIRC5 BLMH BLOC1S4 BLTP3A BTBD1 BTBD7 C1QBP C8orf76 CADPS2 CAMK2D CAMKV CAND1 CAPZA1 CASP3 CBX2 CBX3 CBY1 CCDC117 CCDC71L CCN2 CCND2 CCNF CD2AP CDC37L1 CDC42 CDC7 CDH1 CELF1 CELSR3 CEP152 CEP350 CFDP1 CFL2 CHD1 CHST15 CKAP4 CLCC1 CPEB4 CPOX CREG1 CREM CSDE1 CSF1 CSNK1E CSNK1G1 CTSC CUL2 CXCL11 DBF4 DCTN4 DCUN1D1 DDAH1 DDB1 DDIT4 DDOST DHX40 DHX8 DIS3 DLC1 DLL4 DNAJB14 DNMT1 DPY19L3 DPYSL2 DYNLT3 E2F3 ECT2 EDC3 EED EEF1A1 EIF2A EIF2S1 EIF2S3 ELOVL4 ELOVL5 EML4 ENPP4 ENTPD1 EP300 EPB41 EPG5 ERI1 ERLIN1 ERLIN2 ESYT1 ETS1 FAM81B FAM8A1 FAM91A1 FANCF FANCL FASN FBXO45 FEM1B FOXA1 FOXG1 FOXN2 FOXO3 FRS2 FUCA1 FYCO1 FYTTD1 GAB1 GALNT1 GAPVD1 GCLC GCSAM GDI2 GIGYF1 GLCE GNA13 GNAI2 GOLGA1 GOLGA8B GOLM2 GPR75-ASB3 GTF2E2 GTF3C3 GXYLT1 GZF1 H6PD HABP4 HDAC4 HERC4 HHIPL1 HIC2 HMG20A HMGA1 HMGN2 HMGXB4 HNRNPA2B1 HNRNPC HNRNPDL HNRNPK HNRNPU HPRT1 HSP90AA1 HSPA4 HSPH1 HUS1 IDH1 IER2 IER5 IFNAR2 IFNE IKZF2 IKZF4 IL11 IL1A IL21R INPP5F IP6K3 IPO9 IQCB1 IREB2 ITGA4 ITGB3 JADE2 JADE3 JAK1 JDP2 JOSD1 JUP KBTBD6 KCTD3 KCTD5 KDM3A KIF11 KIF5B KLC2 KLF10 KLHDC10 KLHL15 KLHL42 KMT2D KPNA6 KREMEN1 LACTB2 LARP1 LCLAT1 LCOR LCP1 LDLR LHFPL2 LIFR LIMA1 LIN28B LIN7C LIN9 LLPH LMBR1L LPCAT1 LRRC3C LRRC8B LRRC8D LYPLAL1 LYRM2 MAP2K1 MAPK8 MARCHF4 MARCHF6 MARCKSL1 MARK4 MAST3 MATR3 MCL1 MED1 MED13 MED23 MED29 MFAP3 MGAT2 MGLL MIA3 MIB1 MIER3 MKRN3 MLXIP MOGAT1 MRO MRPL38 MRPS16 MSANTD4 MT-ND6 MTA1 MTCH2 MTDH MTF2 MTPAP MTR MTTP MUC17 MXI1 MYBL2 MYC MYLIP MZT1 N4BP2 NACC2 NAP1L1 NAPG NCOA3 NCOR2 NDEL1 NDUFA12 NEDD4 NEDD9 NFAT5 NFE2L1 NFYB NLE1 NOTCH1 NRBP1 NSMCE3 NUDT11 OGA OPHN1 OTP OTUD4 OTUD7A PAK1 PAM PARVG PAWR PBRM1 PCDH10 PCGF5 PCMTD2 PDCD10 PEG10 PER2 PFN1 PGGT1B PGM3 PGPEP1 PHAF1 PHF13 PHTF2 PICALM PIK3C2B PIK3R2 PKM PLAGL2 PLCB1 PLEKHO2 PLSCR1 PLXNA1 PNKD PNMA1 POLQ POLR3E POM121 POU2F1 PPARGC1B PPM1H PPP1R12A PPP1R15B PPP1R2 PPP2R1B PPP3CB PPTC7 PRCP PRDM1 PREPL PRKAB2 PRKAR1A PSMD7 PTAR1 PTBP3 PTP4A1 QRFPR RAB10 RAB18 RAC1 RAD23B RAP1B RAPGEFL1 RARB RASA1 RASAL2 RASGRP3 RBM14 RBM3 RETREG3 REV3L REXO2 RFX6 RIF1 RNF122 RNF135 RNF138 RNF220 RNF34 RNPS1 ROCK2 RPA2 RPL27A RPL32 RPL39 RPS12 RPS27A RPS3 RRM2 RTN4 RUBCNL RUNX2 S100PBP SACS SAE1 SAMTOR SBF1 SCD5 SCML2 SCN11A SDE2 SDF2L1 SEC24A SEC61A2 SEM1 SEMA6A SENP3 SERPINC1 SERPINE1 SETD3 SETD5 SFXN1 SH3GL1 SH3PXD2A SHROOM3 SIAH2 SIKE1 SIX4 SKIDA1 SLC25A12 SLC25A38 SLC35C1 SLC35G2 SLC38A7 SLC39A1 SLC4A7 SLC7A5 SLC9D1 SLFN5 SMAD1 SMARCE1 SNAI1 SNAI2 SNAPC4 SNRNP40 SNX2 SOBP SOCS1 SOCS3 SOX12 SOX4 SP4 SRPRA SRSF7 ST3GAL5 STARD5 STARD7 STAU1 STRIP1 STRN STX12 STX16 SUN2 SUZ12 TAF4B TANK TAOK1 TBC1D10B TBL1XR1 TBPL1 TENT4B TFDP1 TGFA TGIF2 TKT TM9SF3 TMED2 TMEM120B TNFRSF10B TNRC6A TOMM5 TP53 TPRG1L TRA2A TRA2B TRAPPC14 TRIM23 TSPYL1 TTC19 TWF1 TXNDC5 UBE2D2 UBE2D3 UBE2I UBE2NL UBE3C UBN1 UBXN1 UBXN4 UQCRC1 USP37 UTP15 UXT VAPA VASH1 VCF1 VIM VPS33A VPS41 WDFY2 WDR5 WDR82 XPO1 YTHDC2 ZBTB39 ZCRB1 ZDHHC20 ZEB2 ZFAND5 ZFP36L1 ZMPSTE24 ZMYND8 ZNF146 ZNF200 ZNF264 ZNF460 ZNF506 ZNF507 ZNF543 ZNF668 ZNF687 ZNF780B ZNF829 ZNRF1 ZSCAN29 ZXDB
Column: mcr-22-0271_table_s5_suppst5.xlsx-hsa-miR-30c-5p-Target_Gene; mcr-22-0271_table_s5_suppst5.xlsx-hsa-miR-30c-5p-Target_Gene_1
Caption: circDDIT4 as miRNA sponge target genes  Click here for additional data file

Genes (370): ACYP1 ADAM17 ADCY9 AFF4 ALDH9A1 AP3M2 AP5M1 APOL6 ARF6 ARHGAP35 ARRB2 ARRDC3 ARSJ ASB1 ASB13 ATG2B ATM ATP2B1 ATP8B1 ATXN7 BAZ2A BCL2 BCL2L11 BLOC1S2 BMPR2 BPTF BRINP2 C17orf100 C20orf173 C2orf69 C5orf34 CADPS2 CAPRIN2 CARD10 CARM1 CAT CBX4 CBX7 CCDC88C CCL22 CCNG1 CCNK CCNQ CDC50A CDX2 CENPO CHCHD7 CHD9 CHMP2B CIAO2A CIP2A CLCC1 CNOT9 CPEB4 CPOX CREB1 CSNK1A1 CUL5 CYLD DAZAP2 DCAF4 DCBLD2 DDHD1 DDIT4 DDX3X DDX52 DIDO1 DNAJB11 DRAM1 DRC9 DTD2 DUSP5 DYNC1LI2 E2F1 EED EFCAB14 EIF3C EIF4E2 EIF5A ELK4 ELN EMSY EN2 EP300 EPS15 EPS8 ETS1 FAM13A FAM3C FBL FBXO11 FGFR1 FHIP1B FKBP14 FKBP1A FKBP1C FNDC3B FOS FOXL1 FSD1L FUS G3BP2 GANAB GATA6 GIGYF1 GJB7 GK5 GNS GOLGA1 GOLGA8B GOT1 GRIA2 GRK2 GSKIP GTPBP3 H1-0 H1-4 H3C4 H4C15 HECW2 HEPHL1 HFM1 HIGD2A HK2 HMGA2 HMGB1 HNRNPH1 HSP90B1 HSPA1B HUWE1 ID4 IFNGR1 IGF1R IL1A ILF2 INCENP INO80B INO80D IPO5 IRAK1BP1 KAT2B KDM5A KIF2C KIF3B KLHL15 KLHL24 KLHL7 KMT2E KPNA1 KPNA2 KPNA4 KPNB1 KRABD4 KRI1 LAPTM4B LATS2 LBR LCLAT1 LDLR LMAN1 LMCD1 LONRF1 LPCAT1 LRRC8D MAN1A2 MAP2K1 MAP3K10 MAP3K3 MCL1 MEAK7 MED14 MEPCE MIDEAS MIGA2 MRPL34 MRPS14 MRPS23 MT-ATP6 MTOR MTUS1 MTX3 MYO1C NAA50 NCAPG NCOA3 NCOA7 NDC1 NDE1 NEK3 NFIA NHLRC3 NIN NLK NMT2 NPM3 NR2F1 NR6A1 NRBP1 NRDC NSD2 OSBPL3 OSBPL8 OTUD1 PALS1 PBRM1 PBX3 PDCD10 PDCD4 PDHX PDIA6 PDK3 PEBP1 PEDS1 PER2 PGAP1 PHC3 PHOX2B PLAG1 PLPP3 PMAIP1 PNKD PNRC2 PPP2R5E PRAMEF11 PRAMEF15 PRAMEF26 PRAMEF4 PRAMEF9 PRKCD PRRC2C PSME3IP1 PTBP3 PTEN PTGR3 PTPDC1 PURB PWP2 RAB2B RAN RAP1B RAP1GAP2 RASSF1 RBM25 RBMX RCOR1 RESF1 RGS16 RHOG RLF RLIM RNF187 RNF2 RNF6 RNMT RP2 RPL13A RPL18A RPRD1A RPS12 RPS6KA3 RPS7 RPS8 RSBN1L RSF1 RTF2 SCAMP2 SCAP SCD SCN8A SEC24C SHOC2 SIPA1L1 SIRT1 SIX2 SLC10A7 SLC19A2 SLC25A25 SLC25A37 SLC35G2 SLC35G3 SLC38A2 SLC7A1 SMCR8 SORT1 SPIRE1 SPP1 SPTLC3 SRGN SRRM2 SSX2IP STAG1 STX2 SUV39H2 TAF5L TBC1D13 TBC1D7 TBL1XR1 TCL1A TEF TENT4B TFRC THOC3 TIMP3 TMCC1 TMED7 TMEM94 TMF1 TNFRSF11B TNFSF11 TNPO1 TNRC6B TOPBP1 TRRAP TSG101 TTPAL TUBB TUBB2A UBB ULK1 UNC5B USP10 USP24 VCAM1 VSNL1 WASHC5 WDFY3 WDR72 XIAP XPNPEP3 XPO6 XRCC6 ZBTB20 ZBTB33 ZBTB4 ZC3HAV1L ZDHHC15 ZFAND6 ZFHX3 ZFP36L1 ZFP36L2 ZFP69B ZNF107 ZNF121 ZNF136 ZNF23 ZNF253 ZNF266 ZNF268 ZNF415 ZNF439 ZNF440 ZNF449 ZNF487 ZNF503 ZNF526 ZNF556 ZNF597 ZNF616 ZNF664 ZNF667 ZNF669 ZNF699 ZNF747 ZNF780B ZNF791 ZNF829 ZNF83 ZNF844 ZNF846 ZXDC
Column: mcr-22-0271_table_s5_suppst5.xlsx-hsa-miR-181b-5p-Target_Gene; mcr-22-0271_table_s5_suppst5.xlsx-hsa-miR-181b-5p-Target_Gene_1
Caption: circDDIT4 as miRNA sponge target genes  Click here for additional data file

Paper: PMC10690048 (part 1 of 2)
